Paper: PMC4082364
Gene lists read by software from the paper's tables and supplementary files (Rummagene). Names were converted to human gene symbols, whatever the organism studied; row order is not kept.

Column: supp_ddu111_ddu111supp_table11.xls-Table_S1-Table_S11_MSC_wtWT1_-_top_100_genes_up-regulated; supp_ddu111_ddu111supp_table13.xls-Tabelle1-Unnamed_3
Caption: Supplementary Data
Genes (92): A2M, ABCA4, ADAP2, ALDH5A1, ANGPTL1, APLN, APOE, APOL3, APOL6, AREG, ARHGAP20, ARHGAP26, ASPNAT, ATF3, ATP1A2, C3, CD200, CD52, CDC42EP4, CMKLR1, COL15A1, CX3CL1, CXCL14, DES, DMKN, DUSP6, EEPD1, EFHD1, EFNA1, ENOX1, ENTREP1, EPB41L4B, ERBB3, EREG, ERICH5, EXTL1, FAM43B, FBXO2, FGFR3, GBP1, GLI1, GNG2, HCAR1, HHIPL2, HKDC1, HSPA6, ICAM1, IGFBP1, IL27RA, INHBB, ITGA7, KLF5, KLHDC7B, LST1, MGAM, MNS1, NES, NFIB, NGEF, NPPB, NPR1, NRP2, NTRK2, OASL, P2RX7, PBX1, PLCD1, PLEKHA6, PLEKHG3, PLEKHH2, PLXNA2, PNMA2, PODXL, PTGIS, RGS16, RGS2, RIPOR2, SLC20A1, SLC30A3, SLC6A13, STAR, TAMALIN, TIMP3, TLR1, TLR3, TLR6, TM6SF1, TNFRSF8, TNXB, TSPAN2, TXNRD1, VCAM1

Column: supp_ddu111_ddu111supp_table8.xls-Tabelle1-Table_S8_MSC_WT1Wilms3_-_top_100_genes_up-regulated; supp_ddu111_ddu111supp_table13.xls-Tabelle1-Table_S13_comparison_MSC_WT1Wilms3_-_top_100_genes_up-regulated_vs_wtWT1_-_top_100_up-regulated
Caption: Supplementary Data
Genes (90): ANLN, APOL6, ASPM, B4GALT1, BIRC5, BUB1, CAPS2, CASP8, CCDC90B, CCNB1, CCNB2, CD200, CD47, CDH6, CDK1, CDKN3, CENPF, CENPH, CEP55, CIT, CLDN11, COL15A1, COX7B, DHFR, DLGAP5, DPY19L3, DSEL, EEF1A1, EIF3H, ELOVL6, ESM1, FAM76A, FOXM1, GINS2, GREM2, GTSF1, H2AZ2, HGF, HMMR, IGFBP5, IKZF4, IRX3, KCNK3, KIF20A, LMNB1, LMO2, MALT1, MED18, MEOX2, MMP1, MNS1, NCAPG, NDC80, NECTIN3, NEK2, NFIA, NPEPPS, NT5E, NUF2, NUP43, NUSAP1, OIP5, PBK, PBX1, PDE1A, PGGT1B, PIMREG, PLXNA2, PRC1, PREX1, RAB2B, RRM2, SDC4, SHCBP1, SKA2, SKA3, SLC24A1, SPAG5, SPC25, SSR3, THOC1, TK1, TMT1A, TOP2A, TROAP, TTC23L, UHRF1, VGLL3, VPS53, ZDBF2

Column: supp_ddu111_ddu111supp_table6.xls-Table_S6-Table_S6_Wilm3_cells_shWT1-_TRX_factor_enrichment_in_down-regulated_gene_set
Caption: Supplementary Data
Genes (12): CREB1, E2F1, EGR1, ESR1, ETS1, GATA3, HIF1A, IRF4, NANOG, SP1, YY1, ZNF143

Column: supp_ddu111_ddu111supp_table1.xls-S1-Table_S1_shWT1_Wilms3_top_100_genes_down-regulated
Caption: Supplementary Data
Genes (89): ACAA2, ACO1, AGPAT1, AK4, ALDH1A3, ANGPT1, APOL3, ARL10, ATG5, BMAL2, CAND2, CBL, CCDC28A, CCL2, CD86, CEP104, CHSY1, CLIP4, CRYL1, CXCL1, CXCL8, DAZAP2, DHCR24, DMAC2, DPY19L1, DR1, EEIG2, EML4, ENC1, GNG5, GP1BB, H4C13, H4C2, H4C3, HIVEP3, HMBOX1, HPRT1, IL7R, INO80C, KCNJ8, KCNMA1, KCTD20, KLF8, LMAN1, LRP6, MAP1B, MMD, MTMR4, NAA30, NADK2, NECTIN3, NEFM, NHLRC2, NOL3, NUCKS1, NUDT11, ORAI1, OSBPL8, PAG1, PDIA6, POLDIP2, POLR1F, POR, RILPL2, ROR1, RPA4, RPE, RUMY4, SCAMP1, SEC31A, SLC19A1, SNRPB2, SNX3, SUB1, TAF3, TBC1D9B, TCOF1, THY1, TM7SF2, TM9SF4, TNFRSF11B, TOR1AIP2, TWSG1, UROS, VCAM1, VPS35, WNT5A, YWHAG, ZNF395

Column: supp_ddu111_ddu111supp_table2.xls-Wilms3_WT1_SH-SI-48h_complete-Table_S2_shWT1_Wilms3_top_100_genes_up
Caption: Supplementary Data
Genes (87): ABCA1, AGO4, AKT3, ATF6, ATPAF1, ATXN7L3B, B3GALT4, BCL2L11, C12orf76, C2CD2, CAB39L, CACUL1, CDC37L1, CDK6, CEMIP2, COLGALT1, CYP1B1, DCBLD1, DDHD1, DENND1B, ELOVL6, ELP2, EPB41L4B, ETV1, EXOC2, FAM167A, FAM217B, FBXO32, FNIP2, FOS, FOXQ1, FRAT2, GXYLT1, H2BC21, HMGA2, HS3ST3B1, IGFBP3, INPP5A, ITGB8, KCNJ2, KHNYN, KIF26B, KIT, KLHL24, LBH, LCOR, LPAR6, LPCAT2, MAF, METTL9, MGAT4B, MMP16, MPRIP, NPEPPS, NPTX1, PGM3, PID1, PIN4, PLA2G4A, POGLUT2, PSD3, PTGS2, RALGAPA2, RASA3, RASSF2, RMND5A, SAR1B, SEMA3D, SGPL1, SLC2A14, SLC2A3, SLC6A6, SPATA6, SPRING1, TAX1BP3, TES, TFPI2, TMED5, TMEM132B, TMEM231, TNIK, TRIP12, TXNIP, VGLL4, VPS53, WDR37, YOD1

Column: supp_ddu111_ddu111supp_table9.xls-Tabelle1-Table_S9_MSC_WT1Wilms3_-_top_100_genes_down-regulated; supp_ddu111_ddu111supp_table14.xls-Tabelle1-Unnamed_3
Caption: Supplementary Data
Genes (96): ARHGAP27, ARHGEF7, AVP, BAALC, BAX, BBC3, BHLHE23, BMP8B, C2CD4B, CABP7, CACNA1E, CACNA1I, CAMK2N2, CASKIN1, CD86, CDC42EP5, CDH24, CFAP65, CGB1, CKB, CMIP, COX17, COX6A2, CRHR2, CRTC1, CYP4F2, DEAF1, DUX4, FBXL17, FCRLB, FOXN2, FOXQ1, GDNF, GPR150, GPR153, GPSM3, GRIN1, GRIN2D, H2AC19, HCN4, HES7, HLTF, HMBOX1, HRK, HS2ST1, IER5, IFITM5, INAFM1, IRX5, KLF16, KMT2C, LBX1, LCE5A, LRRC2, LSM14B, MAFA, MEX3D, MICU3, MTPN, NEUROG3, NKX2-8, NPAS3, OTUD7A, PARD6G, PCSK1N, PDPK1, PHOX2A, PKN2, POU3F3, PPP6R1, PRR5, PRR7, PTPRE, RAP1GAP, RBM22, RPA4, RPS28, SAP25, SCRT2, SLC45A4, SLC4A4, SOX1, SOX3, SPPL2B, SYCE1L, TMEM158, TNRC18, TOM1L2, TRIM35, TSPAN10, VPS18, WNT6, ZFPM1, ZNF467, ZNF575, ZNF579

Column: supp_ddu111_ddu111supp_table10.xls-Table_S10-Table_S10_common_MSC_WT1Wilms3_-_up-regulated_vs_Wilms3_shWT1_downregulated
Caption: Supplementary Data
Genes (65): AKAP12, ANK3, APOL3, ARID5B, ARL13B, BIRC5, BNC2, BUB1, CCNB2, CDC20, CDCA8, CDK1, CDKN3, CDT1, CENPF, CENPW, CEP55, CLIC4, COL3A1, CSNK1E, ENAH, ESM1, FAM168A, FANCD2, FMN2, GFPT1, HCFC2, HMGN2, IRX3, KCNMA1, KITLG, LMNB1, MINDY1, MRPS6, NCAPG, NCAPH, NDC80, NECTIN3, NIPAL3, NPR3, NUF2, OIP5, PAICS, PBK, PCM1, PHACTR2, PIMREG, PLK1, PTMA, PTX3, RUMY1, SHCBP1, SKA3, SKI, SLC14A1, SNAPC1, SPC25, STX6, SUB1, TANK, TMTC3, TRMT5, TROAP, UBE2C, UBTD2

Column: supp_ddu111_ddu111supp_table12.xls-wtWT1_down-Table_S12_MSC_wtWT1_-_top_100_genes_down-regulated; supp_ddu111_ddu111supp_table14.xls-Tabelle1-Table_S14_comparison_MSC_WT1Wilms3_-_top_100_genes_down-regulated_vs_wtWT1_-_top_100_down-regulated
Caption: Supplementary Data
Genes (95): ADAMTS5, ANGPT2, ANKRD11, ARHGAP27, ARL4C, BBC3, BHLHE23, BMP8B, CABP7, CACNA1E, CACNA1I, CAMK2N2, CASKIN1, CD86, CDC42EP5, CDH24, CDKN1C, CDO1, CISH, CMIP, COX17, COX6A2, CRHR2, CRTC1, CYP4F2, DCBLD2, DEAF1, FBXL17, FOXQ1, GDNF, GOLGA6L10, GOLGA6L9, GPR153, GPRC5A, GPSM3, GRIN1, GRIN2D, HES7, HMBOX1, HS2ST1, IER5, IFITM5, INAFM1, KCNE4, KLF16, LBX1, LCE5A, LGALSL, LPGAT1, LPP, LRRC15, LRRC17, LSM14B, MEX3D, MICU3, NEUROG3, NKX2-8, NPAS3, OTUD4, OTUD7A, PCSK1N, PNPLA3, POU3F3, PPP6R1, PRR5, PRR7, PSD3, PTPRE, RAB27B, RBM22, RORA, RPA4, SAP25, SCRT2, SLC4A4, SOX1, SOX3, SOX4, SPPL2B, STAG2, SYCE1L, TMEM158, TNRC18, TOM1L2, TRIM35, VANGL1, VEZF1, VMA21, VPS18, WNT6, ZFPM1, ZMYM2, ZNF467, ZNF579, ZSCAN10

Column: supp_ddu111_ddu111supp_table7.xls-Tabelle1-Table_S7_Wilms3_cells_shWT1-_TRX_factor_enrichment_in_up-regulated_gene_set
Caption: Supplementary Data
Genes (13): CREB1, E2F1, EGR1, ESR1, GATA3, HIF1A, IRF4, NANOG, SOX2, SP1, SP3, YY1, ZNF143
